Paper: PMC9433379 (part 3 of 3)
Gene lists read by software from the paper's tables and supplementary files (Rummagene). Names were converted to human gene symbols, whatever the organism studied; row order is not kept.

Column: 41418_2022_970_MOESM4_ESM.xlsx-Sheet1-Unnamed_8
Caption: comparing the gene expression differences caused by knocking down NEAT1. As shown in Fig. **3**  Supplymentary Table 3
Genes (1917): SLC7A2 HSP90B1 CEP76 CCDC18 SYT7 EED ALDH7A1 FAM20A GMPPA RHOG DIAPH1 NECTIN2 SEC24A ZSWIM6 SSH3 ABCA5 LYPD6 PRAME BCKDHB KAT7 BTN2A2 SLC16A6 H4C9 HMGN5 SKP1 ATP1B1 H2BC21 MTCH1 GABRQ GTF2I TMEM138 PLLP PSMC1 NET1 RNF4 WSB1 FBXO3 RAD54L EPG5 ASPM KPNA2 ITGA6 ASB9 UBA1 DLGAP5 NUB1 JPT1 S100A11 LAMA3 BARD1 ANKRD50 DZIP3 GALNT2 INTS8 CENPQ SKA2 SSBP3 USP4 MLLT3 DRAM1 ELF3 TMEM41B FDFT1 SYNJ2BP UCP2 LRP1 B3GNT3 MYLK CDK18 HSD17B11 SELENOW LMBRD1 FOXRED2 LXN TOR1AIP1 PSMB1 FNDC3B VGLL3 SNX25 CEP55 SLC29A1 PLEKHA7 KCNN4 PTPN12 PRDM1 ARNT CHD6 ECM1 CENPF BUB3 NSUN2 PCF11 XPO1 PRRC2C VAMP8 SREBF2 TUBGCP5 PPME1 DMXL2 PHKB MAT2B IKBKE OAS1 AKAP9 KIF11 LPIN1 SEC31A TSPAN6 PDHA1 SLC39A8 PRIM2 SOX13 COL5A2 NUF2 STARD13 SEPTIN3 KCTD3 RRM1 PHF20 PEBP1 SYTL2 PLIN3 ITGB5 APOBEC3B ADAMTSL5 PSMD12 MAD2L1 HNRNPA3 YWHAH CKS2 DGKH SCAF11 FZR1 PKN2 VDAC3 PLA2R1 CASP7 STAT3 UBE2T MDFIC RASSF8 ANP32E ITGB8 GLCE F2RL1 BLTP2 TCF19 FGFR4 TTK PIK3CA ETV1 NDUFB3 EREG OPN1SW CALR ARCN1 EXOC3L4 DEPDC1B NPTX1 MKNK1 COBLL1 TNFSF13 DEPDC7 PSMA5 ADAM21 CARMIL1 RARRES1 CD24 H4C8 NFAT5 GOLIM4 PREP RNF150 RB1 ADD3 SNAPC3 FANCD2 RRAS C2CD3 GALNT6 CCT7 RBMS2 ETAA1 PALMD MCAT DKK1 SNTB2 CCDC163 TRAPPC4 CD46 SON OLFML1 SLC2A5 PPARGC1A H2BC17 ZNF407 RAB7A TUBA1C DSN1 WWP1 SEC62 ZNF488 SRGN RC3H1 RAD21 STMN1 COG4 MUC5AC SNRNP40 TBXA2R TGFB1 PTTG1IP TLE3 MYO7A AKR1B1 ANAPC5 CCNF DDX11 PRSS23 PSRC1 UBE4B NPLOC4 CYB5B PSMD1 C19orf53 TEX2 PAPSS1 VPS25 TUBB4B HSPB8 SLC44A2 TMOD1 RNF26 NXF3 ABHD12 MRPS21 WFDC1 TMEM107 ZNF519 GMDS HPSE MINDY3 ADGRE5 AKAP13 GSPT1 H1-5 ETS1 M6PR PPP5C NPEPPS PTTG1 THRA HERC4 KIF23 C11orf86 ARID5B ITSN1 BTN3A2 CENPW FBXO2 CASP8 KCNK1 PLK4 POLR2H NIBAN2 ACOX1 UGP2 PLCL2 SRGAP1 NEXN STAC2 RHBDF1 ENSA NUDT15 SLC35B4 OAZ1 CEP295 CRYBG1 TAPBP CTSZ RPS27L HMGCS1 SELENBP1 IQGAP1 GDPD5 RAB1B PPP1R10 CPM MOV10L1 RPL36AL KDM5B TPST1 CHRNA4 TIMP3 FBN2 PSMB7 FBXL2 MYL12A MAD2L1BP MRPS14 SLC39A7 ALDH9A1 OSBPL3 TMEM263 SPAG5 GDPD3 SLC7A6 KIF20B TK1 H2BC5 SCARA5 ZNFX1 ATP11C ANLN ANAPC15 SFMBT2 SLC41A2 GPCPD1 DDHD2 DCN ESCO2 EPB41L4A LDLR PARPBP RNF122 EMP1 TRERF1 DAAM1 NAPG KIF4A NEURL1B ELOVL2 TAGLN2 CCNG2 ADD1 LMTK2 PRRG1 MUC3A CLIC1 KIF2C RAB8B KRT18 LPCAT4 CILK1 SNRPF FRMD3 RPL38 LAPTM4B PSMD11 HLA-DMA MOB4 SPOCD1 TIPE1 ATRIP MUC1 MPHOSPH9 OSTF1 TMF1 MLX LRRC42 ETNPPL PIMREG CNTRL SF3B1 PSMD14 UBAP2L COPS6 NAPRT MYADM ERC1 CDH5 RGS2 TYRO3 BRCA2 NCAPD3 SPINK5 SPRYD4 POP5 MVD ADGRE1 TBC1D1 H3C8 GCN1 STT3B INTS13 HIBADH GBF1 ESRP2 CDH3 LEPROT RPL41 MPHOSPH8 MACF1 SLC16A7 SUCLA2 CEP192 H4C14 PTMA RNF145 TMEM14A EIF5 UBR1 MAP3K8 LRRC20 EGFR RAN CALD1 NRGN LSM3 GMNN ZSCAN5A FOXA1 SPC25 ALG10B ERAP2 FBLN1 STAU1 IRF2 PKD1L2 TRIM32 NHERF1 SERINC2 ACADM SGO2 SNCG CAP1 ABHD17B ESPL1 SPG7 BLM ARHGAP29 HERC1 SSH2 WNT5A GJB5 P3H2 CAPN2 KDELR1 PGM2L1 KRT19 PLS3 CCNA2 CACNA1E RGS3 TMEM248 PRMT7 CSPG4 THOC2 CDCA2 CDC27 CYSTM1 EDNRB RERG CUL4B TUT4 FAM111A CHMP7 TSPAN11 PABIR2 OST4 KPNA7 RFWD3 OGDH DENND5B BTG3 MSN RBM27 TRAF7 IFNAR1 MED14 NAV2 SOX15 TOM1L2 ANKRD28 CCDC177 HECTD3 CTNNAL1 ACSL4 H3-3B POLG ARRB2 FERRY3 MICB DNAJC5 WBP11 NDE1 RAB17 PRKDC PIF1 YWHAE DHX57 SERPINF2 DUSP9 ATP2B4 CNN3 SEMA3C TSPAN8 SUOX C4BPB DOCK11 MYO1B RHEB OSBPL9 RAD51AP1 TMEM45B DPYD VOPP1 ANXA6 TMA16 CCT8 MMS19 CHAC2 RP2 ATOSB GRK5 ANXA8L1 FAM120C SIPA1 SDCBP UBAP2 GNE TOP2A DDX1 MDN1 PRKCD OBSL1 CYP27C1 ELL2 GLUL RABGGTA MCTP1 TBC1D23 ZYX RAB1A SDC4 C1QTNF6 IDI1 PEG10 KNTC1 WDR4 TPM1 ADIPOR2 MYL12B INSIG1 POLDIP3 MAPRE2 RAC1 PBX1 NEK2 MLEC RELCH MRPL27 NPR1 PALS1 NPY4R CENPI PRMT5 APC RFC5 MPZL2 PTGES BRIP1 FAM114A1 DUSP16 MIS18BP1 MYO10 KPNB1 SSR2 GABARAPL1 EHF PSMA3 RAD1 IFNGR1 SOCS5 TTLL5 USP9X PAM SGO1 STAT5B C1S MRFAP1 CXCR4 CDK14 GGH TRIM24 CDC25B GGT5 ZC3H4 RLF TOP1 FPGS ITGA1 ZNF385A MBOAT1 HNRNPA2B1 BTN3A1 H2BC4 AFF1 CDC123 VIPR2 DBF4B FSTL1 ZWILCH FANCB CD109 MSRB1 CDCA8 DSP LRG1 EEFSEC CYP3A5 PDZD2 ASZ1 NABP1 DCAF1 MED15 KCND1 ARHGAP28 AQP6 GABRE TACC3 B4GALT1 PDE8B PRR11 PRKCI ZFC3H1 DIXDC1 HMGCR NCAPG2 SACK1B SAP130 RHOV EFR3B MYO1E FADS1 NSUN6 GNPTAB MALT1 COL12A1 SKAP2 H1-4 H6PD CSGALNACT1 KIF13A TRIM29 CHD3 SHCBP1 TFB1M RAE1 PRSS8 TMEM37 NRG4 PRCP BICC1 MRPL32 ZNF207 ACLY SERPINB6 SPON2 FBXO43 DNMT3B APOL2 BCKDK SLC30A3 COX17 BPIFA2 UBE2L3 CDC25C KDM1A NIPAL1 CCL26 MRPS18C TDG SRGAP3 CHD8 TANGO6 MYO16 PNP BHLHE40 PDIA4 PRDX3 REXO5 NCAPD2 SDHA RASL11A RNF24 DMAC2 PLS1 SLC25A35 PDCD4 DST LIN9 SLCO3A1 CLSPN ATF5 CYP26B1 APEX1 FRK FAM13A FIRRM FSTL3 EIF4G1 HSPB1 RAB32 GCNT2 ANO10 RACGAP1 ATP1B3 HSPA4 EXOC5 USP12 NDC80 DDX46 KCNK3 RAB31 SLC6A8 CD151 SFXN1 SPC24 TNFSF9 ANK1 TTF2 ASCC3 CHP1 NPNT ERGIC2 ZC3HC1 DHFR PPEF1 PDLIM5 SEC14L1 SCIN HMGN3 SMAD3 SLC37A4 HFE HIF1A SQLE TNFAIP3 SLC7A8 H3C10 RCCD1 RAPGEF3 HSP90AA1 FRRS1 JRK DIPK1A ITGB3BP ALCAM MOV10 NCOA3 MUC13 C1GALT1C1 KNL1 STAT5A NFX1 NF1 CUTC FAM168A THEM6 BTG1 ATAD2 SRI NSDHL MAPK3 ERCC6 CRYBG2 TOMM40L AURKB ACTR6 AMOTL1 CSRP2 TECR RSRC2 EMP2 VCL PSMB5 APOBEC3C PICALM RAB26 CBL GLA ALDH1B1 KLHDC10 CENPM ACSL3 TACC1 PTPN6 AAK1 COMMD9 PGAM1 TUBD1 DYNLL1 PRKAA1 CIT CDIP1 ANKFY1 EIF3D PIAS1 ATP5MG HSP90AB1 PLXNA2 WDR41 HBP1 CASTOR2 CENPO SHMT1 SAR1A BLVRA MPV17 S1PR3 FAM81A KRT8 SACK1D CRBN SLC6A6 AFG2A PLD1 CAV1 MMACHC ZNF326 ACOT9 BNC2 ART1 MAP3K14 ECT2 CAMK1D MBOAT2 GLB1L SRP68 COL1A1 ARRB1 LOX UBASH3B GPR137C PTPRH STS GTF3C4 KIF22 MCM8 CTTNBP2 FAM107B PTCD3 FER CEMIP UTRN E2F7 MAP2K6 EXOSC7 FRYL ACTR8 GINS1 ALDOC DIAPH3 SNRPG TNPO2 ZFYVE16 ST3GAL4 CCDC14 PTPRE TFAP2C KIFC1 PHF19 OAS3 RARG SOAT1 TCEAL8 COASY PPHLN1 SEC24B PDIA5 DDX6 CCL2 KIAA0930 MGST3 KNSTRN ATP7A P4HA2 RAB11A PJA2 PDZK1IP1 BZW1 VCP WNK1 ZNF462 SUMO3 TUBB6 RRM2 SKIC2 BCL2L15 PSMG1 HPS3 PLEKHH2 WNT7B REEP6 CAMK2G MRPL22 FEN1 GEMIN4 E2F8 MYDGF ST14 ELOVL1 USP2 POLR2C IREB2 ABCB7 SEMA4B TENT5C AOX1 RAB9A CSE1L NDRG2 PERP MBNL3 NCCRP1 MARCKS SNRNP25 MCM10 H2AC13 NRM H2BC8 MRPL33 TMEM214 NDRG3 PSMD3 GINS4 KRT15 PHF23 LDHA FABP3 RGL1 GJB3 RNFT2 SYNE2 CALB2 DDX39A TGM2 HJURP ELMO3 RBM12 CDKN2C JPT2 DSCC1 GNAI3 SMARCD1 DDX41 DTL ZDHHC3 CD59 PTPN2 H2BC7 MACROH2A1 HADHA AGFG2 PNRC2 GPSM2 UQCRB SLC25A44 TMSB10 TNXB SMARCA5 DEPDC1 AGPS POP1 KDELR3 PTMS TSPAN14 TTC7A CASP6 GAS2L3 PROCR ORC3 RABGAP1L NAGA TMEM164 MS4A7 DHX9 RBPMS CCDC80 TBC1D15 ACTB GPRC5A TROAP PTBP2 AKR1B10 CCDC134 GBP2 FIGNL1 TM4SF1 TTC39C PARP9 ARL6IP5 UQCC1 CROT S100A10 ZYG11A PSMD5 ROCK1 ITM2B B4GALT5 NIF3L1 MAPK1IP1L LYPD3 SFR1 GM2A MYO7B MINPP1 STARD4 YWHAQ PTGS1 SPR CTNND1 PRKACA S100A4 TGFBR3 SMARCA1 PDHB TMBIM1 GBP1 DDIAS ALAS1 RASSF5 SEPTIN7 CFL1 SLF1 SCPEP1 MYL9 ACO1 EEIG2 NECAB3 BBX SELENOP ABRACL NXNL2 PARP8 CDH16 SELENOI VMP1 ATP1A1 CENPA PTBP3 PRDX1 TSPAN15 GDI2 UVRAG CA5B GIPC3 MINDY1 TLE2 TICRR MYRF CD83 PXN DSG2 NLGN2 COPS4 C18orf54 C4BPA IFI44 OR2B6 CA9 STK17B WASHC4 RYR2 VWA5A YOD1 NUP37 TNRC6B HPGD SLCO2B1 F11R WRAP53 BBS10 BUB1 SVEP1 ATG3 PHTF1 ARHGEF12 SERPINB5 ARPC5 PGK1 GSTCD RASA2 CFL2 MTUS2 ARAF PALLD PRXL2A CNGB1 CHPF2 HLA-E KIF18A RAB8A NEFH DHX15 MTUS1 DENND3 CCT4 ATP11A ACAT2 UNC13B TPM3 ACYP1 NREP PLAA ARAP1 REPS2 DARS2 ELAPOR1 CNNM2 PPT2 ZWINT LPCAT3 RAB30 DMXL1 LMNTD1 FAT1 B4GAT1 SLC38A5 COL3A1 RDH11 PHEX ASXL1 CEP72 SRSF9 GNAI2 MVP NUP85 CTC1 TMT1A SYT12 NFIB PSMD2 ATP8B3 PLAUR LMNB1 STRN3 AQP3 SLC35C1 PTPRQ FGFBP1 SCARA3 KIF18B DHRS3 KIAA1217 GREB1L MICU1 FTO SERTAD4 CHST11 KIF3C MTMR2 EGLN3 POLQ YY1AP1 STING1 RCC1L GMPR2 PHIP NELFCD MLH1 TESMIN ADAM9 MILR1 CEMIP2 MANF NPY4R2 LPIN2 SMAD2 TMT1B RALA BIRC5 KMT2C MAPKBP1 MIER1 RCC1 CBR1 STARD8 MBD2 TNFSF10 TPX2 SNX27 MSL1 PSMD13 STARD10 ARHGAP18 EARS2 RFX5 LSS ELOVL6 BAG2 TC2N RHPN2 SLC52A3 TMTC2 SNRPB MICA LRR1 BRD8 CHML MRPL14 CEP44 CIP2A BIRC6 INCENP VDAC1 TNS1 LACTB KLRG1 H2AC6 AHNAK2 LIMA1 PCSK9 PON2 ZHX3 EEF2K H2BC9 HMMR PARP2 DCP2 MPP7 RXFP1 EIF2AK1 MSMO1 OSBPL10 NSL1 SMC2 NDFIP2 CBX5 CCT3 FOXRED1 LGALS1 DTYMK TGFBR2 BTN2A1 TUBA4A TNFAIP2 ANXA2 LUZP1 EPHB2 TMPO PDHX IL18 CREB3 MYBL2 NCAPH HSD17B4 APEX2 IWS1 CLIC3 NUMA1 ERG28 IFIT1 ELOA BOD1L1 FADS2 CKAP2 ADAR HROB PLOD2 PKM CD44 MMRN2 HNRNPA1 BAK1 CHRD FBXO33 FBN1 LIPH PCSK7 SREBF1 LGR4 SPTBN1 SEC23A SOD1 GATAD2B ADAM10 NR2F1 SIDT2 GPD1L AOPEP MRRF DYNC2H1 NUP188 H2AZ2 PPP2CA UBR5 B3GNT2 SUN2 CPT2 SAMD9 CCDC68 TUBB4A SNRPD2 RTKN2 ITPK1 FBXL5 EHBP1L1 AFAP1 TRMT112 BTN3A3 CNN2 FASN SLIRP LYPLA2 PDE4D ITGAE CDA CCT5 SLC2A6 NCOA4 TRIM69 GATB LMO7 GALNT7 SLC27A1 RPA3 TRMT2B MPP2 SFPQ SLITRK5 SLC12A3 HDAC6 SLC41A3 TSPAN1 LCN2 TRNAU1AP QARS1 EDAR MAST4 SHROOM3 FAABTP PROM2 G2E3 RALB VPS13C HNF4A AP4B1 PPM1H CENPX PRKCB KMT2E STEAP4 CCDC88A RIMKLB TBL1XR1 PPA1 ARHGAP11A SCD IL32 OLFML2A SPINK13 MITF GATA2 KLHDC3 TNS4 NOL11 MATN2 ABCB1 PDE9A C1R LDHD ACP2 RAB42 PINK1 PRELP SYBU PDIA6 HYAL2 PPP2R2A MYORG FBXO9 OAZ2 LANCL1 CISD2 PAICS GEN1 FUNDC2 SMPD4 SPECC1 RPS6KA1 PSMB4 TRIM31 CFH ARL4A ARNT2 TRIM21 SKA3 ARHGEF39 DAB2 SYNJ1 NADK2 CMC2 BST2 CYP26A1 SRBD1 SPDL1 PTEN CBX3 PSMB3 IPO9 FOXN1 USP24 RBM26 LFNG BZW2 PSCA PHLPP1 PLCXD3 MYCL TMSB4X ROBO1 DAGLB ZNRD2 HSD17B7 CAV2 DDX23 REEP3 ACSS2 PEAK1 NUP88 MVK KDELR2 IMPA1 SLC43A2 PRKCH STOX2 PTGES3 CPEB4 RIF1 SAMD8 HASPIN NFATC3 ARL6IP1 PPP1CC COL4A5 TMEM45A CEP70 ATP6V1A SQOR CENPE CAND1 GPR37L1 FGD6 CLMP DSTN TMEM120A NPAS2 C5orf34 NUP160 DLG3 DDB2 C12orf75 EFCAB14 MYO18A NPTN PARP4 CLPB GNB2 RCOR1 CACNB3 SELENOT KIF20A ERAL1 TP53I11 CCNB1 MYCBP2 CCDC34 REST PPT1 TBC1D8B RBM14 TRIP13 DYSF SYNC PSMB2 CD63 CDCA5 SPINT1 TUBA1B ELOVL5 CORO1C SEM1 NEU1 PSMC6 CACYBP SLC26A6 MAP2K3 MORF4L2 HOXA11 TNS3 STIL OLR1 STC1 HES2 NCEH1 MAPK4 HNMT PPP2R2B CXADR NEK6 GBP3 PDS5B PRKAA2 ALG8 HAUS8 MKI67 HDGF CIAO2A TUBG1 SLC5A3 FDPS TMX1 PCYT2 GPRC5B EIF2B3 PTK2B NPC1 KDM2A PLA2G4A BAMBI AKAP12 TINCR PHLDB1 EOLA1 VWA7 HRH1 ERI1 SLC1A3 PSMB6 CNPY4 CIAPIN1 TAOK3 NLK HID1 CARD6 TRIM5 TSPAN13 CALM3 INTS3 RAF1 LRRFIP1 CTSV DIP2B TMEM60 NFYC PPP6R3 BAG6 NUP93 PFKM HNRNPL SLC25A1 COPB2 PSPC1 CAST TM7SF2 H1-0 SDR16C5 PDXDC1 RAB27B MEOX1 MPI SAT1 TDRKH CREB3L2 TMEM92 IFT122 C1orf226 USP48 CP ADNP COL17A1 SLFN12 TRAPPC3 PSMC3 TRAPPC1 SPACA6 CYB5R1 APEH LRBA RNF11 AP2M1 GPR37 ADGRG6 CCND3 NUMB AIP NFKBIA UQCR10 STRA6 FANCM EIF5B CD55 PSMA4 STIP1 RPP30 EIF4E TFAP2A C9orf152 RHOU SRSF2 QPRT PLCXD2 BPTF TRIP6 TSN CRIPT FPGT SGK1 GMPPB NAA40 PANK2 TUBGCP6 CYP11A1 EFEMP1 CDKN3 MECOM TUBB ARHGEF3 ST7 DAG1 MKLN1 GLMP ACTG1 ANKRD36 URGCP STXBP1 IKBIP AP1G1 ACP3 NRXN3 SEC24D ATP5MC3 JADE2 RANBP3L MCAM MELK WSB2 MAN1A1 HOXA10 VSIR USP39 MUC16 OPN3 DENND4A ATF7IP CASP9 PPIA QPCTL FKBP7 TMEM97 RPAP1 STOM ITPRID2 PLPP1 CCNG1 NRP1 EML3 GALNT11 PCDH10 DOCK4 OSBP2 RHBDL2 RTF2 CD9 HIP1 KIF14 UAP1 ATXN10 SLC39A10 BIRC3 SPAG4 NMT1 KIF15 CPS1 NXPE3 PSMC2 EBP MBTD1 MST1R STAT6 PHLDB2 PCID2 CMIP SORL1 H2AC11 ZNF703 TMOD3 PSME4 KIF13B DDX24 UQCRH KIFBP TPR PEX2 PPP1R9B TDP1 SYNPO ANXA8 KCTD9 PLK1 GRB7 PDE3A DHCR24 H2BC11 AP1M2 SERPINA1 DGKA ITGA5 APAF1 EMP3 MGME1 SWAP70 CDC20 DSEL HP1BP3 CSTF1 IGFBP6 BORA CREG2 BMP2 QRICH1 SUGT1 CLTC TXNDC9 GRAMD1B GLCCI1 PIK3R3 CDC50A KITLG TRUB2 NES TSC22D2 SPTSSA IL4R ROCK2 PRMT9 NDUFA8 ATP2A2 SLC35B2 SLC8B1 PRKCA ARHGAP5 SMC4 MDC1 ANKRD17 NUP205 ADSS1 KIF24 WDR44 CYP2S1 GRAMD2B GGA2 VEZT OLFML2B DBI NBEAL1 VIRMA U2SURP GIPR UBL5 FOXM1 ERCC6L LUM NEMP1 TXNDC11 FUNDC1 PLAC8 PIM2 ORMDL2 HELLS PRPS1 IDH3A UIMC1 JMJD1C ZMYM3 TLCD1 METAP2 TMC5 INHA S100A3 TRAFD1 PCDH7 MMAA H1-2 SRGAP2 PPP4R1 ASIC1 HOXA13 ALPP ARHGAP17 THOC5 CSRNP1 FANCI NDUFS5 MASTL LITAF TIMP2 DDAH2 GOLGB1 MAGI3 NFYB ARHGDIB SFN F2R LLGL2 NCAPG RAPH1 ATP6V0A1 RAB5B IDH3G MTARC1 IDH2 SCNN1A ACACA HDAC5 S100A16 HYAL1 OSR2 PLP2 PDGFRB BUB1B DCAF6 TRIP12 GDF11 UBA3 POLH S100A6 XPO6 RTN4IP1 SNRPD3 NDUFS1 BTD FANCA FAM111B NSF ALYREF RDH10 SUMO2 FANCG PAPOLA MARCOL PLEKHA2 POLR2A SMTN DAPK1 ALDH1A3 C3 AHNAK RFC3 MGLL PZP KREMEN1 DOCK8 PLCB3 RTTN RBPJ EFNA1 FKBP2 ATR PBK C1orf116 AP2A2 MARCKSL1 SLC6A12 KCNIP3 AURKA TENT5A VAV3 RNF182 CNTNAP1 MAB21L3 CAP2 LRP8 UBE2C RAB21 IQGAP3 OTULINL GRIP2 PLK2 CRABP2 KIAA1143 SEMA7A TENM3 GLP2R CRYZ CCNB2 GDA SLC2A4 MYPN CLSTN3 PAPSS2 HMOX2 GNAI1 FRMD4B MRTFA CDC42EP4 GTSE1 BDKRB2 CS ZFX FA2H CD276 ZNF641 ASF1B DHCR7 CDK1 CAPZA1 BTBD3 CHMP2B SULT1A1 TCEAL9 ABCC4 FLOT2 CDCA3 IL7R
